Paper: PMC5722531
Gene lists read by software from the paper's tables and supplementary files (Rummagene). Names were converted to human gene symbols, whatever the organism studied; row order is not kept.

Column: oncotarget-08-96893.nxml--Gene
Caption: Of the 42 polymorphisms significantly associated with PCa the five highest ranked were, rs2241714, rs14**3**  Top five SNPs of the logistic regression analysis of exome array to associate with metastatic PCaTMEM14BRABGAP1SLC28A3THBS1B9D2
Genes (5): TMEM14B, THBS1, RABGAP1, B9D2, SLC28A3
